Paper: PMC2570412
Gene lists read by software from the paper's tables and supplementary files (Rummagene). Names were converted to human gene symbols, whatever the organism studied; row order is not kept.

Column: 3136.nxml--Gene_symbol
Caption: traits after combining case and control subjects by meta-analysis (see research design and methods) (**Table 5**)  Quantitative trait association results for SNPs genotyped in FUSION stage 1 and 2 samplesPPARACPEWFS1APOEPRKAA2
Genes (22): ARID2, CBLB, ENPP1, FOXC1, FOXC2, JAK3, KCNJ11, MECR, NRF1, OCA2, PPARG, PPARGC1A, PRKAA2, PRKAR2B, RAPGEF1, RAPGEF4, RXRA, SLC2A2, SLC2A4, SOCS3, SORBS1, TP53

Column: 3136.nxml--Gene
Genes (5): APOE, CPE, PPARA, PRKAA2, WFS1

Column: db07-1731_Gaulton_online_appendix_tables.xls-Table_S2-Online_Appendix_Table_2_SNP_coverage_and_T2D_association_for_222_candidate_gene_regions_-10_kb_5_kb
Caption: Online-Only Appendix
Genes (204): ACACB, ACE, ACSL1, ACSL5, ADCYAP1R1, ADIPOQ, ADIPOR1, ADIPOR2, ADRB2, AKT1, AKT2, ANGPTL4, APOB, APOE, ARID2, BHLHA15, BRD8, CAPN10, CAV1, CBLB, CD36, CDK4, CDKN1B, CEBPB, CPE, CREBBP, CYB5R4, DNAJC3, DRD2, DUT, E2F1, EDF1, EGFR, EIF2AK3, ELF1, ELF2, ESR1, ESR2, ESRRG, ETS1, ETV7, EXOSC6, FABP1, FGF8, FLOT2, FOXA1, FOXA2, FOXA3, FOXC1, FOXC2, FOXL2, FOXO1, FOXO3, FOXO4, GAB1, GADD45G, GLP1R, GNAS, GRB2, GTF2IRD1, GYS1, H1-3, H3-3A, HCFC1, HDAC3, HFE, HHEX, HMGA1, HNF4G, HSF2, IAPP, IKBKB, INPPL1, INS, INSR, IRF1, IRF4, IRF5, IRF8, IRS1, IRS2, JAK1, JAK2, JAK3, KRAS, LEP, LEPR, LMNA, LYST, MAFA, MAP2K1, MAP4K2, MAPK1, MAPK10, MECR, MED1, MED14, MED24, MLXIPL, MNX1, MTHFR, MTOR, NCOA1, NCOA2, NCOA4, NCOA6, NEUROG3, NFE2L2, NFKB1, NFKB2, NFKBIA, NFKBIB, NFKBIE, NKX2-3, NKX6-1, NMU, NPY, NR0B2, NR1H4, NR1I2, NR1I3, NR2C2, NR2F1, NR3C1, NR4A1, NR4A3, NR5A2, NRBF2, NRF1, NRIP1, NUCLEOLIN, ONECUT1, PAX4, PAX6, PBX1, PCK2, PDPK1, PGR, PHKA2, PIK3R1, PIK3R2, PLA2G1B, POMC, PPARA, PPARD, PPARGC1A, PPARGC1B, PPP1R3A, PPP1R3C, PPP1R3D, PRKAA2, PRKAB1, PRKAB2, PRKAG3, PRKAR2B, PRKCI, PRKCZ, PRMT2, PTEN, PTGS2, PTPN1, PTPN11, RAPGEF1, RAPGEF4, RARA, RB1, RETN, RHEB, RORC, RPA2, RPS6, RPS6KB1, RPS6KB2, RRAS2, RXRA, RXRB, RXRG, SCG5, SELL, SLC19A2, SLC2A4, SMAD2, SMARCA4, SOCS1, SOCS3, SORBS1, SPIB, SREBF1, SSTR5, STAT3, TANK, TFAM, TFDP1, THRB, TNFRSF1A, TNFRSF1B, TP53, TRADD, TSC2, UCP3, USF2, VLDLR, WFS1, ZNHIT3

Column: db07-1731_Gaulton_online_appendix_tables.xls-Table_S3-Unnamed_1
Caption: Online-Only Appendix
Genes (221): ABCC8, ACACB, ACE, ACSL1, ACSL5, ADCYAP1R1, ADIPOQ, ADIPOR1, ADIPOR2, ADRB2, AKT1, AKT2, ANGPTL4, APOB, APOE, ARID2, BHLHA15, BRD8, C3, CAPN10, CAV1, CBLB, CD36, CDK4, CDKN1B, CEBPB, CHUK, CPE, CREBBP, CYB5R4, DNAJC3, DRD2, DUT, E2F1, EDF1, EGFR, EIF2AK3, ELF1, ELF2, ENPP1, ESR1, ESR2, ESRRG, ETS1, ETV7, EXOSC6, FABP1, FGF8, FLOT2, FOXA1, FOXA2, FOXA3, FOXC1, FOXC2, FOXL2, FOXO1, FOXO3, FOXO4, GAB1, GADD45G, GLP1R, GNAS, GRB2, GTF2IRD1, GYS1, H1-3, H3-3A, HCFC1, HDAC3, HFE, HHEX, HMGA1, HNF4G, HSF2, IAPP, IKBKB, IL6, INPPL1, INS, INSR, IRF1, IRF4, IRF5, IRF8, IRS1, IRS2, JAK1, JAK2, JAK3, KCNJ11, KRAS, LEP, LEPR, LMNA, LTA, LYST, MAFA, MAP2K1, MAP4K2, MAPK1, MAPK10, MECR, MED1, MED14, MED24, MLXIPL, MNX1, MTHFR, MTOR, NCOA1, NCOA2, NCOA4, NCOA6, NEUROG3, NFE2L2, NFKB1, NFKB2, NFKBIA, NFKBIB, NFKBIE, NKX2-3, NKX6-1, NMU, NPY, NR0B2, NR1H3, NR1H4, NR1I2, NR1I3, NR2C2, NR2F1, NR3C1, NR4A1, NR4A3, NR5A1, NR5A2, NR6A1, NRBF2, NRF1, NRIP1, NUCLEOLIN, ONECUT1, PAX4, PAX6, PBX1, PCK1, PCK2, PDPK1, PGR, PHKA2, PIK3R1, PIK3R2, PKD2L1, PLA2G1B, POMC, PPARA, PPARD, PPARG, PPARGC1A, PPARGC1B, PPP1R3A, PPP1R3C, PPP1R3D, PRKAA2, PRKAB1, PRKAB2, PRKAG3, PRKAR2B, PRKCI, PRKCZ, PRMT2, PTEN, PTGS2, PTPN1, PTPN11, RAPGEF1, RAPGEF4, RARA, RB1, RETN, RHEB, RORC, RPA2, RPS6, RPS6KB1, RPS6KB2, RRAS2, RXRA, RXRB, RXRG, SCG5, SELL, SLC19A2, SLC2A2, SLC2A4, SMAD2, SMARCA4, SOCS1, SOCS3, SORBS1, SPI1, SPIB, SREBF1, SSTR5, STAT3, TANK, TFAM, TFDP1, THRB, TNF, TNFRSF1A, TNFRSF1B, TP53, TRADD, TRIP10, TSC2, UCP3, USF2, VLDLR, WFS1, ZNHIT3

Column: db07-1731_Gaulton_online_appendix_tables.xls-Table_S4-Unnamed_1
Caption: Online-Only Appendix
Genes (222): ABCC8, ACACB, ACE, ACSL1, ACSL5, ADCYAP1R1, ADIPOQ, ADIPOR1, ADIPOR2, ADRB2, AKT1, AKT2, ANGPTL4, APOB, APOE, ARID2, BHLHA15, BRD8, C3, CAPN10, CAV1, CBLB, CD36, CDK4, CDKN1B, CEBPB, CHUK, CPE, CREBBP, CYB5R4, DNAJC3, DRD2, DUT, E2F1, EDF1, EGFR, EIF2AK3, ELF1, ELF2, ENPP1, ESR1, ESR2, ESRRG, ETS1, ETV7, EXOSC6, FABP1, FGF8, FLOT2, FOXA1, FOXA2, FOXA3, FOXC1, FOXC2, FOXL2, FOXO1, FOXO3, FOXO4, GAB1, GADD45G, GLP1R, GNAS, GRB2, GTF2IRD1, GYS1, H1-3, H3-3A, HCFC1, HDAC3, HFE, HHEX, HMGA1, HNF4G, HSF2, IAPP, IKBKB, IL6, INPPL1, INS, INSR, IRF1, IRF4, IRF5, IRF8, IRS1, IRS2, JAK1, JAK2, JAK3, KCNJ11, KRAS, LEP, LEPR, LMNA, LTA, LYST, MAFA, MAP2K1, MAP4K2, MAPK1, MAPK10, MECR, MED1, MED14, MED24, MLXIPL, MNX1, MTHFR, MTOR, NCOA1, NCOA2, NCOA4, NCOA6, NEUROG3, NFE2L2, NFKB1, NFKB2, NFKBIA, NFKBIB, NFKBIE, NKX2-3, NKX6-1, NMU, NPY, NR0B2, NR1H3, NR1H4, NR1I2, NR1I3, NR2C2, NR2F1, NR3C1, NR4A1, NR4A3, NR5A1, NR5A2, NR6A1, NRBF2, NRF1, NRIP1, NUCLEOLIN, ONECUT1, PAX4, PAX6, PBX1, PCK1, PCK2, PDPK1, PGR, PHKA2, PIK3R1, PIK3R2, PKD2L1, PLA2G1B, POMC, PPARA, PPARD, PPARG, PPARGC1A, PPARGC1B, PPP1R3A, PPP1R3C, PPP1R3D, PRKAA2, PRKAB1, PRKAB2, PRKAG3, PRKAR2B, PRKCI, PRKCZ, PRMT2, PTEN, PTGS2, PTPN1, PTPN11, RAPGEF1, RAPGEF4, RARA, RB1, RETN, RHEB, RORC, RPA2, RPS6, RPS6KB1, RPS6KB2, RRAS2, RSL1D1, RXRA, RXRB, RXRG, SCG5, SELL, SLC19A2, SLC2A2, SLC2A4, SMAD2, SMARCA4, SOCS1, SOCS3, SORBS1, SPI1, SPIB, SREBF1, SSTR5, STAT3, TANK, TFAM, TFDP1, THRB, TNF, TNFRSF1A, TNFRSF1B, TP53, TRADD, TRIP10, TSC2, UCP3, USF2, VLDLR, WFS1, ZNHIT3

Column: db07-1731_Gaulton_online_appendix_tables.xls-Table_S5-Online_Appendix_Table_5_Imputed_SNPs_at_least_5-fold_more_strongly_associated_with_T2D_than_genotyped_SNPs_in_a_given_gene
Caption: Online-Only Appendix
Genes (5): CAPN10, ENPP1, NMU, RAPGEF1, TP53

Column: db07-1731_Gaulton_online_appendix_tables.xls-Table_S6-Unnamed_1
Caption: Online-Only Appendix
Genes (11): ARID2, C3, ENPP1, IRF5, JAK3, PPARG, PRKAA2, PRKAR2B, SOCS3, TP53, TRIP10

Column: db07-1731_Gaulton_online_appendix_tables.xls-Table_S7-Unnamed_1
Caption: Online-Only Appendix
Genes (111): ACACB, ACSL1, ADCYAP1R1, ADIPOQ, ADIPOR2, ADRB2, AKT2, APOB, APOE, BRD8, C3, CAV1, CD36, CDKN1B, CPE, CREBBP, DRD2, E2F1, EGFR, EIF2AK3, ELF2, ENPP1, ESR1, ESR2, ESRRG, ETS1, ETV7, FLOT2, FOXA3, GAB1, GLP1R, GNAS, GTF2IRD1, GYS1, H1-3, HFE, HHEX, IAPP, IL6, INS, INSR, IRF1, IRF4, IRF5, IRF8, IRS2, JAK1, LMNA, MAPK1, MAPK10, MED1, MLXIPL, MTOR, NCOA1, NCOA2, NEUROG3, NFE2L2, NFKB1, NMU, NPY, NR1H3, NR2C2, NR3C1, NR5A1, NR5A2, NR6A1, NRF1, NUCLEOLIN, PAX4, PBX1, PCK1, PCK2, PIK3R1, PKD2L1, PPARA, PPARD, PPARGC1A, PPARGC1B, PPP1R3A, PRKAA2, PRKAR2B, PRMT2, RAPGEF1, RAPGEF4, RARA, RHEB, RPA2, RPS6, RPS6KB1, RRAS2, RXRA, RXRB, RXRG, SCG5, SMAD2, SOCS1, SORBS1, SPI1, SSTR5, TANK, TFAM, TFDP1, THRB, TNFRSF1A, TNFRSF1B, TRADD, TRIP10, TSC2, UCP3, VLDLR, WFS1
